Paper: PMC12353348 (part 2 of 3)
Source: Rummagene, which extracts columns of genes from supplementary tables. Genes are given as human symbols even where the study used another organism, and not in the table's order.

Column: NIHMS2060939-supplement-3.xlsx-S3d_Elderly_DG_vs_Non-Eld_DG-gene_id
Genes (1639): RUSF1, BHLHE22, EFS, ECE2, GLRX3, DNAJC15, TMEM176B, CCND3, FRMD3, SEMA4D, DKK3, DYRK3, MAN2B1, POLR1H, CERS2, FXYD5, S100A6, RESP18, ALPL, CSPP1, CTSH, MORN4, MYT1, PEBP4, PRRT3, VSIG4, PLCB2, ZDHHC15, DDX3Y, DGKI, MICAL1, PYROXD2, EI24, MYO9B, ARHGAP1, PTGDS, HEXB, SLF2, RPRM, HCK, TRMT2A, PISD, TMT1B, HRH1, FJX1, GSTM2, YPEL4, R3HDM1, ADCYAP1R1, LAT2, AKAP9, TYROBP, HAVCR2, HSP90AA1, LY96, HLA-E, OLFM2, MRE11, NSUN5, GGA2, AIF1, TYMP, SWAP70, PIK3IP1, TMEM176A, CC2D1B, FAABTP, FCGR2A, APOC2, MBOAT2, BRI3, BTN3A1, PEX14, TFRC, AZI2, TRAPPC6A, BPTF, ESYT2, RPS6KA1, RAB3IL1, PRSS35, TFDP1, TTPAL, ZMYND19, SDK1, MOGS, S100A10, NTM, C19orf81, MUTYH, DVL2, LOC102724200, ARID4B, CAND1, NUDT10, ZXDC, TUBB2A, NUDT2, ZNF517, CCDC138, YBEY, HTATSF1, SERPINA3, LPIN1, TEP1, PLGRKT, ZSWIM1, LRP11, APLF, CD68, PHF5A, SPDL1, VAMP3, MAL, CCDC146, CYB5A, VWA1, OSBPL6, ZHX1, TBC1D17, MT1A, ZNF135, JADE2, FBXO30, ILKAP, FAM229B, HHATL, SYNE3, C1orf53, PALD1, PLAAT4, PSPH, FBXW4, NSUN2, YPEL2, LZTS3, CCDC126, DSE, KLHL21, FASTKD2, COL21A1, TREM2, DESI1, VAC14, ATP2A2, ZSWIM8, SMIM18, PPP1R14C, KCTD7, ADD1, FAIM, PWWP3B, UCHL3, PTER, DOHH, INSYN1, ARHGAP22, HSP90B1, ABRACL, MPPED2, MPPE1, NUP43, SH2B3, SOX15, BAIAP3, ATG16L2, ZBTB3, GRB10, MTERF2, BRICD5, SLC2A4RG, ROBO1, STK36, DCAF16, DUSP16, KNDC1, FRMD5, RAPGEF3, ABCA2, NKX6-2, TMBIM1, PLEKHA1, GPNMB, DNTTIP1, CKS2, TTC7A, TRAF6, GPM6A, DOCK8, ITGAX, HSD17B6, CCDC144A, GAL3ST4, PARP2, IVD, VPS13A, KIAA1586, UQCRFS1, PTMA, ITGA3, ZNF687, CPM, GPR153, IL4R, ZNF711, DCAF13, ZFP1, CDC5L, CAPN2, CD4, MGAT4C, ACAD11, LSM8, WNT4, MYO16, APP, TMEM161B, NCK1, MRPL53, C3AR1, ECM1, CTNNAL1, COL27A1, SMIM30, BDP1, PPP2R5E, STX3, SELENOT, MYLK, TSPAN12, ZNF511, MINK1, OPALIN, FAM135A, CDK16, CXADR, FAM32A, MPG, NPM1, NPIPA5, HLA-DMA, SEPTIN4, MAF1, RALGPS2, LIME1, ARHGEF1, KDM5D, FRAT1, MAP9, KAT8, BOK, S100B, LZTS2, ZDHHC11B, USP6NL, OSBPL1A, CSNK1D, NHSL1, NQO1, CNPY3, CCHCR1, MAPK11, MID1, RILP, SLC35G1, ANKZF1, SFI1, PIGX, NCAN, TASOR2, TIMM8B, CNOT3, VSIR, DZIP3, PPDPF, BST2, FOXO6, TTC31, LEMD2, HAUS7, LRRC41, SPIN4, AGPS, RNF166, PRPS1, RIT2, RNF31, FLCN, FAM184A, THBS4, CEP83, CCL2, NABP1, GTF2IRD1, ANKRD10, FTL, PLCD3, PRR5, PIGZ, ECM2, SIGIRR, UTY, PDE6B, OSBPL7, NOXA1, PGS1, RAB32, RBMS2, SLC8A3, SSB, CELF4, PLSCR3, ATP11B, FOLR2, SEMA3B, TJAP1, PFKFB2, HEATR3, OTULIN, MAOB, GPR34, SIKE1, HLA-DRB1, TMEM268, LAMP5, CLMB, ACKR1, BASP1, NTF3, SPRY1, ZRANB2, TERF1, DNAJB5, PDE8A, ELOVL1, SEC14L5, PUM3, DDX10, DAAM1, ESCO1, NEMF, DDX1, LIAT1, SRD5A3, GALC, HAPLN1, CDK18, OPRK1, EVI2A, TRDMT1, PIGN, QARS1, GTPBP10, PRPF19, EPB41L4A, APC, CD109, ASF1A, SPARC, GSTM4, ROPN1L, CCNO, IFT88, FAM171B, GJC2, MPV17L, CLIC1, UBA7, GFAP, MAP3K11, STOM, NSUN3, MCM7, XPC, CACNA1G, CCDC9B, SHARPIN, SCRN3, PAOX, CDIP1, HOMER2, TMEM107, C1orf115, SEC23B, ACER3, PIGS, TUBA1A, PDZD2, DDO, PPP1R14A, PTPN20, TK2, TNC, SRRM3, NOL6, HNRNPA2B1, FLNC, AKR1C3, PWP2, BZW2, FHOD1, TYRO3, THNSL2, RNF26, TIMM21, BLOC1S5, MTURN, HSPA2, ZNF783, EXD3, DNASE1L1, RFLNB, FOXP4, FHIP2B, DENND4B, APOL6, SUN2, SYT3, RASSF4, TGFBR3, ASRGL1, UMPS, ADIPOR2, GOLPH3, RBX1, FAHD2B, ANK1, RASA3, NALF1, METTL17, USP12, PLD2, USP45, PARP11, MCRIP1, DNAJB2, CCDC163, MAP3K3, TMOD2, RGS10, RADX, RAD21, STARD3NL, CHST6, FYB1, GRIN2B, SLC7A2, SOX4, GYPC, SLC25A5, LAMP2, KLK6, AHR, CERK, BNIP3, CYTH3, PAK3, NPC1, MVP, R3HCC1, GSTT2B, TGFBR3L, RASD1, NINJ1, CCDC112, PAK1IP1, PTPRS, DDX24, AKT3, NHSL2, SLC2A5, CRB2, ARHGAP6, PI16, HK2, SGSH, TRAM1L1, NT5C3A, ZNF483, LAT, PABPC1, NLGN4Y, ZBTB24, CASK, CFAP119, AMZ2, METAP2, PLA2G4C, IL13RA1, SFXN4, SRPRB, BMAL2, BZW1, RIOK1, STRBP, RSU1, PACS1, STRIP2, ARID1B, IQCJ-SCHIP1, MEST, IGFBP5, UBAP1L, ZSCAN31, ACBD4, SLC16A7, ZNF143, SELENOO, GPSM3, CPNE8, SPA17, ITSN1, PAGR1, KRABD4, UBXN10, ZNF865, CHCHD7, TNFAIP2, TCFL5, FLYWCH2, RGS11, ECD, BMP8A, ADAM28, GNAQ, PDCD2, FBLN2, NET1, TMEM245, ARB2A, CEP170, CAT, HSBP1, NWD2, TKFC, USP54, CDC25B, DOK6, ADIRF, JADE3, TSNAXIP1, KCNE5, TTLL3, YJU2, GDF10, FOLH1, RBMXL1, ME2, PIDD1, PWWP2A, VIPR1, GJC1, PACS2, SH2D5, RECQL5, ELOB, AGGF1, CORO6, FAM107A, ZBTB47, P2RY13, CRTAP, P2RX7, PLXNA3, FA2H, NBEAL2, CABIN1, LONP1, PDE8B, CHRNA4, AGPAT5, FKBP5, NPL, CPT1B, CYP46A1, TMPRSS5, PHYKPL, RRAGB, DYNC1I2, IDH1, COPS5, NRXN1, TJP2, KLC4, NR3C2, PLP2, CD74, RPS6KA2, MAPKAPK2, KLHDC9, CDC42EP2, SEMA4C, STIM1, ABCE1, SLC30A4, ATAD3B, RBM12B, GSN, SEC62, SDF2L1, PRRG3, CSNK1G3, MR1, LIMK2, FLRT2, INSYN2B, AFMID, NDRG1, TTR, ST3GAL5, ZNF91, JAM3, MAP2K3, CCDC80, FCGR1A, ACTR3, CCDC148, NREP, AEBP1, GMPR, UAP1L1, CLOCK, DHX34, CLEC4G, PADI2, TUBGCP6, MROH1, NMRK1, GLS2, ERCC8, RNF130, ARL5B, SLFN5, RASSF1, TOP1, KYAT1, PRELID3A, SYNM, SAMD10, TMEM183A, RIC1, CYTH1, MACROD1, WBP2, UCN, TMEM25, TMEM63A, TAL1, GOLGA4, MARCHF4, LYL1, NPC2, GLIPR1, CCNI, CDK11A, INPP5D, SPRED1, ATP5F1C, TTC8, DRAM2, CHI3L1, IWS1, ERMAP, RBCK1, ACTG1, MAP4K4, NAV3, PCBP4, TLNRD1, RPRML, HSPB8, HDAC11, MASP1, CHST11, NID1, CAMK4, TRMT61B, TMIE, TSLIG3B, SLC26A11, JAK3, PANK1, LST1, FCGR3A, EML2, LYRM7, STMN2, ZFY, PLA2G5, PPM1F, ADRA1B, SMARCA1, KIAA1755, MYT1L, EEIG2, SEC24A, ZFPM1, EHD2, HLA-DQB1, RGS19, TMIGD3, MXRA7, UTP25, TAF8, TPP1, C1QL2, DHX29, NOPCHAP1, WDR11, IGFLR1, CREBRF, BMP1, IL11RA, GCHFR, SDC3, UPK3BL1, ICOSLG, TSKU, IRF3, NIPSNAP3B, CNIH2, APBB1IP, SYAP1, CPOX, SPMIP1, HAMP, HSD17B7, ANKRD12, SLC44A5, ZNF747, MRPL23, HMGB1, PPP1R3G, SYTL4, MTF1, BCL2, DDX21, SEPTIN1, SSR3, RASL12, ST3GAL3, VWA5A, PLCXD1, TMEM109, TTC3, SNAP23, ENKUR, SCPEP1, SLC36A4, ETFA, SET, ARHGEF37, CXCL14, CLDN11, MAU2, PDE6D, TMA16, GIGYF1, PAIP2B, C1QC, KCNF1, NEXMIF, EXOSC9, TMEM116, CTTN, SLC24A3, ADORA2B, RHBDD1, RAB11A, MRPS31, BOD1L1, APOL2, SLC25A28, GALNT15, PYCARD, CAPN3, CYP4V2, DPY19L2, HAT1, PLA2G4B, TP53INP1, BCCIP, MCF2L, SHFL, GPR26, PTPN18, C6orf62, ITGA9, PTN, COL18A1, MYO15B, PLAA, GABBR2, AGPAT2, OBSL1, UBE2V1, BMPR2, TMEM68, OSTC, PPIE, CYCS, RPA1, SLC39A11, RIMS3, EIF5B, SELENOP, NQO2, CNIH1, SYNGR2, GJB1, ARMC1, MNMIP1, TRABD, COQ8A, CHADL, CCDC88A, EPHB2, NAPRT, HIF3A, OPRD1, ZDHHC1, SEC22C, TMC6, GIMAP4, HEMK1, TOR1B, FTSJ3, POLRMT, SNTB2, HCST, NUCB2, UNC5B, ANKS3, NRARP, REV3L, ABCD4, ASIC2, PRPF6, VTA1, ICAM1, MLF1, TMEM163, CYBA, ZNF649, SLCO2B1, TMEM119, SMPD3, STAU2, BHLHE41, ZMYM5, SLC16A2, IP6K1, WDR3, ABHD2, POFUT2, CMBL, SLC35E2B, GLDN, FYTTD1, PARVB, DPP7, AKAP1, RIPK1, SIRAL1, SLC15A3, NDUFB2, HMOX1, UBE2A, GNPTAB, CIRBP, PTBP2, THAP11, PLAAT3, ERC2, ANKRD37, HLA-DPB1, DDB2, ATF6B, BCS1L, KIAA1614, MED13, FKBP15, MREG, LMF2, HTR2C, HCLS1, NAV1, C1QB, DNAJA1, STRC, CFH, FOXRED1, MEX3B, PLOD3, CASP3, EXOC6, YJU2B, MAPK3, LRRN3, MAT2A, RPA2, UQCRB, CD37, CREB5, DPH7, RRAS, NICOL1, FBH1, MXI1, TXNDC17, SERBP1, ANKRD13A, EIF1AX, HLA-DMB, CMTM3, SNX3, RPP40, ARPC1B, TMEM144, GREB1, ALAD, ARHGDIB, OGFOD2, PHF1, TRIM65, ECT2, FAM89A, PBLD, NT5C, GBE1, GREM1, BRINP1, SQSTM1, CWF19L1, SYNCRIP, MT1X, PCLO, SESN1, FANCL, UPF1, MAN1A2, HS3ST1, PHYHD1, KRABD3, PLEKHG3, SH3RF1, H2AC6, TLCD4, SCN1B, DIP2C, KMT2C, TAF1B, SLC22A15, DNAJC24, VPS39, CX3CR1, UPP1, PIP4K2A, GGH, MYOM2, ZBTB20, LHX2, RNASE1, FZD8, PSAP, PXMP2, ITGB4, RIPOR1, ATP5F1E, AMFR, EPHA10, PYGO2, CCT2, NUFIP1, ZFX, CIT, MYRF, STX5, BCL11A, S100A1, GUCY1A2, SERPINB1, MMS19, HMGN5, ZNF41, HSPE1, LAIR1, MLYCD, NR1H2, SMYD4, CHST3, E4F1, TOM1, ANKRD13C, PLIN1, THEMIS2, MRPL39, ARHGAP27, TSEN15, RRP8, RASL10B, G6PD, TRMT1, TYMS, TMEM87B, DNAH1, FNIP1, HAPLN2, ADCY9, SEC61G, RNF114, SIRPA, PHF10, LEO1, ALOX5AP, SORCS3, NDST2, GNPDA1, SCNN1D, RNASE4, PCGF1, CUL7, RBP7, CNDP1, CNTNAP3B, GPR83, SNRK, TBXAS1, GPR63, NUPR1, DNAJB11, IFFO1, FAHD1, ARL2, PLEKHB1, MTMR14, INTS4, MAD2L2, METTL8, ARHGAP15, PAAF1, TMEM265, DDX51, FTCD, MAN1C1, NALF2, SLC31A2, ZNF300, GPR22, PAFAH2, MARCHF5, CBX7, MRPL3, SORBS1, TAB3, ITGA1, AHNAK, EIF1AY, CCDC92, PGAP3, LILRB4, C3, BBLN, IL17RC, PRKRA, YWHAB, SDC4, RSF1, RHBDF2, TUBB2B, APLN, NFATC4, GPRC5B, AP1G2, BICD1, LOC122513141, CISD3, ACO1, MAN2A2, CCDC91, GLT8D2, RGR, CCDC34, AARS1, PTPRC, EPRS1, FDXR, METTL13, TUFT1, AKIRIN2, LPAR1, LY86, ZDHHC18, SLC19A2, NPNT, DHODH, MT2A, WDR89, PLAC9, ADSL, NT5M, PRMT7, PLCB3, ESYT3, SOSTDC1, KIF22, DIRAS3, HLA-DRA, IFT81, SPATC1L, CDH11, GABRB1, TPCN1, ABCA8, MN1, SMAP1, GABRA2, PLPP2, SUMF2, DPF2, C1orf162, LDB3, GATD3, TGFB1, FXN, MSH3, EFNA1, KITLG, MARCKS, RAB40C, DBNDD2, ACOT2, P2RX4, PLEC, CABCOCO1, SAP30, C1QA, PAK4, PHACTR2, SPI1, AHCY, PRXL2B, OLR1, NBPF26, MYH7, TMEM125, TCF4, KIF2A, ZNF180, PALS2, RWDD1, ATP2C1, VPS4A, ATG2A, FUT8, MOV10, NOP16, USH1C, ANKRD65, CAD, STIMATE, COX10, RTP5, SYTL2, TNFRSF1B, GPHN, TPCN2, S100A11, SCAPER, CSF1R, TNFRSF14, FAM241A, DRC11, TBC1D19, RSPO2, CDK10, MPZL1, INTS7, MAP1B, HDAC2, SOBP, GALT, HYCC2, LNP1, LAPTM5, TMEM182, USP9X, RPL26L1, LRRC49, CHL1, HUS1, SH2B2, TMEM235, ATXN1, HIGD2A, ATF5, CYB5R2, MARK1, CROCC, CEP250, LCNL1, VAMP8, LAS1L, SH3KBP1, OSGEP, HLA-DQA1, NCKIPSD, NBPF1, PDIA3, ATP11A, IGSF8, SSH3, PLPPR2, PPL, ZDHHC11, ARHGAP4, CSDC2, HUNK, LHPP, HOOK2, KIF26B, KDM3B, PDE10A, IQCK, PRSS53, EIF2S2, GPATCH3, WDR48, HTR5A, ST3GAL6, JAKMIP3, MMP15, AKAP7, PIK3CB, MIB1, BEST1, PPAT, RTL8B, PLEKHH1, USP3, PASK, UNC93B1, NEURL1B, GLMN, DAGLB, ODAD3, ARNT2, SIK3, LMLN, SNRNP27, ALDH8A1, PARG, NDUFAF7, SEL1L3, DYRK1B, SLC25A3, GPR108, CIMAP3, LTC4S, NTSR2, THSD7A, TNXB, TNFSF12, ANKIB1, CMTM5, COX19, APOOL, TPPP3, KIF3B, C6orf89, WNT7A, FCGBP, ABLIM2, SLC7A10, HSPH1, INSM1, RAP2A, CPEB1, ZNF528, NUDT12, GM2A, TAX1BP3, SLC8B1, SLC37A4, TRIB3, DCAKD, CTU1, TBCEL, BTBD1, COLQ, TSPAN33, DGKG, DHX36, STIM2, TLN1, SH3BP4, DIO2, TMEM167A, FAR2, SNAPIN, JPT1, PIGL, CHMP3, LPAR5, DPY19L3, NDUFA11, CRYL1, NRBP2, TTYH2, NEIL1, LYVE1, INTS15, QDPR, PRUNE2, TGM2, RPS4Y1, CD14, PSRC1, POC5, GCFC2, PXK, DCUN1D2, GABBR1, RBM3, CD99, MCF2L2, GJA1, ZIK1, FCER1G, NEK9, ZNF277, IFI27L1, CBX4, BRD10, LARP1B, RFX2, SLC25A29, CYBB, CCDC28B, DHRS3, PGM2L1, CCT3, CD44, FABP5, SCLT1, HDGFL3, BID, UNG, RABL2B, PIAS2, SERPING1, STEAP3, NLGN1, SNRPB2, SDE2, HSPA5, CAPG, ISLR, NUMA1, SYVN1, HBP1, MED9, ZGLP1, POLR2J3, COL6A3, ARFRP1, FHL3, PPP2R3B, CCDC90B, ATRX, TENM1, B3GNT9, EIF4EBP3, ADCK2, MAST3, ZC3H15, MLXIPL, SUPT3H, CFAP210, STRN3, ZNF540, FIBCD1, HLA-DPA1, LGALS9, MSANTD7, PPOX, INTS11, PPM1M, ZNF365, CHST7, OTUD7B, DIAPH1, FABP7, HSPA8, MIPEP, TOX3, CERCAM, MFAP4, MBP, SIRAL2, GPR62, PREP, SENP3, PPIG, RNF144B, CIB2, CEP41, SPON2, EEF1A2, SLC19A1, TBC1D2B, ANKRD26, RB1CC1, WASHC1, ELP4, DOCK5, DDX46, DCAF8, TXLNA, PRCD, UBE2V2, CCDC86, SAMD1, CEBPA, MYRIP, PDHB, BOLA2B, EPHA5, PCDH18, PILRB, MAN2C1, CENPQ, P2RX6, CRIP3, SELPLG, MTPAP, ARHGAP36, CAPS2, UBE3A, PIRT, JAZF1, CEP44, TIMM13, PDGFRA, BGLAP, LYPD1, TNFRSF25, TOP2B, RTF2, MTCL3, LOC102724023, TOP3B, WDR4, WIF1, SH2D3C, BIRC6, SH3BP1, PTH2R, SLC6A8, SCX, DDT, PRP4K, PPP1R12A, MMP17, PXN, CARNS1, TCEAL9, CPSF1, FAM43A, FBLN1, MAN1B1, HEPN1, LPAR2, FAM120AOS, RABGEF1, EIF3J, CRYBB2, CNTN2, LPCAT2, C1QTNF4, AMT, PRKD2, TMEM94, SCFD1, SMIM10L1, ARVCF, ADRB1, CKLF, GIPC1, SNX4, ZNF346, CD53, MICAL3, ERMN, OGG1, ENTREP1, PLD4, RIN3, WDR46, JMJD7, MYL11, ENPP6, SNX32, RNASET2, C1QTNF9B, PAMR1, OTOF, PTHLH, GTF2H2, PRSS23, CWC25, B4GALT2, ATF7IP, ARF4, RAMP2, FGF13, EIF4E, KIAA0930, FRA10AC1, PPP1R3E, RHBDL1, CNTN3, AGFG2, LIPE, DCTN6, KCNT2, PLCXD2, PDIA2, PNMA6F, PSMA7, CA5B, SCP2, USP9Y, SEC24B, RING1, ACAP1, FGL2, NR2E1, GULP1, ENTPD2, STEEP1, KCND2, SSR4, IFI16, PURA, IFNGR1, CBL, SUB1, CCNH, ZNF862, KRAS, EMP1, CELF5, RABAC1, RHOG, TMCC1, PATJ, TPPP, CEP126, SLC16A9, KCNN3, ZC3H13, C19orf12, MICALL2, MYBBP1A, EEF2K, EXOSC6, ZNF681, YBX1, KIF13B, SLAIN1, WDR41, TRPV3, CDYL, CXCL16, CLEC2L, TNFRSF6B, GPD2, MAPKAP1, SUSD5, BLTP3B, AFDN, C2CD2, ABTB2, PTPN12, RAD52, SLC13A3, TMEM167B, ITGB2, PIAS3, COL25A1, ASMTL, SPRN, C17orf114, ZNF75D, PAQR6, CTSS, GIMAP1, TXNL4B, CMTR1, TRIM22, MCU, PEAR1, DMAC1, RNF121, KHSRP, CALCRL, ZNF449, SEPTIN11, GFPT2, TAF2, CLASRP, SEC31B, CEBPZ, MTRF1L, ZYX, AQP1, TMEM214, SANBR, TTC9B, IRAG2, MRPL1, PIH1D1, RPS24, CADM1, DGKH, PPIL3, ACOT1, NEUROD2, LTO1, SKAP2, SLC14A1, ANAPC2, SBK1, TUBG1, MUL1, ITPKB, SNORC, HPCA

Column: NIHMS2060939-supplement-5.xlsx-S5a_Infant_vs_Non-Infant-BayesSpace_cluster_1_Stratum_Lacunosum-Moleculare
Genes (818): PGAP4, PLEKHB1, CCDC14, SLITRK5, SLAIN1, PALMD, ZNF721, NCAN, NUPR1, RNF180, SYNJ2, SNRNP200, HYDIN, RNF130, ZBTB10, ZNF518A, PPP1R3F, SOX9, GLCCI1, DNAJC6, ZNF677, NPAS3, MAST3, GPATCH2L, GRIA4, PAWR, PADI2, DCAF12, TPRG1L, FN1, TTC7B, NIPAL3, NENF, PIERCE1, NRXN1, NINJ2, SMC4, SH3BP2, PFKFB2, IPMK, GSTK1, NCOA7, STRIP2, CD276, CNTN2, CARTPT, GREM1, PI4KA, TMEM132B, PCDH15, IGSF3, COL9A3, ZNF365, FABP7, DNAJC30, ANKRD36C, VILL, DKK3, SH3RF3, IFI27L2, STARD4, CLSTN3, PITHD1, ZEB1, TSPAN6, CCDC80, HDAC2, BEX1, MMP2, ADORA2B, ZNF605, LARP6, COL4A2, MYO1D, MDP1, DMPK, KIF21B, DDIT4, COBL, CARD8, ST6GAL2, CNDP2, SLC6A11, IDH1, ALG6, MDFIC, SYTL4, PCDH18, KLF6, PPP1R14A, CREBL2, GLRA3, NECTIN2, PRKCZ, TSEN15, APOD, OTUD7B, COL1A1, PEX19, EFHD1, SLC30A7, GDE1, SPX, DYNLT1, DYNC1I1, SH2D5, ISCU, ELOVL2, MINK1, PLCL1, ANLN, S100B, GUCY1A1, CYP2J2, REV3L, PIK3R3, SPP1, POP4, NAV1, TULP3, SELENOP, DPY19L2, BCAN, DSCAM, PLCD3, SEPTIN4, SMO, TNFRSF19, SPEF2, FEZ1, EPB41L3, CAPN3, IL13RA2, HAGH, FZD8, LDLR, EPHB3, COL1A2, C3AR1, SMIM43, POU2F1, COL11A1, SNCA, UGDH, RRAS2, PTMS, RIMKLB, SHTN1, SELENOM, PRR13, PRICKLE1, PCSK2, OPRK1, ZNF286A, P2RY13, TMEM176A, COL4A1, HHIP, HMGN1, MFGE8, CDH5, PLPP2, S100A13, GSTZ1, LRRC61, NPC1, SOX4, MYLK, SDS, SEMA4D, STOM, TGFA, LPAR1, TUBG2, NT5DC3, ARHGAP33, DLG5, EFNB1, CPOX, USP37, ARL13B, REC8, NACAD, MXD1, SEMA6A, MYO16, YES1, ACTA2, TRIB2, SEMA5B, LAMP2, ITIH2, ANXA7, LYPD1, CFAP276, ZHX1, OPALIN, CD74, FRZB, MRC2, SYN2, VCAN, FNBP1L, SLC35F5, ITGA4, IGFBP4, GMFG, CHCHD7, ECM2, VSNL1, AK5, CSNK1G1, UBL7, AP1AR, VAT1L, H2BC21, FSTL1, MEST, ANO8, HMGCS1, SLC48A1, PKP2, ANGPT1, COTL1, CAVIN3, ALKBH5, GPR155, CLDND1, PSAP, HLA-DRA, OSBPL8, LGI3, GPC6, HLA-DRB1, HYAL2, DOCK5, GABRD, CA11, ARL1, LGI4, VWA8, NOL3, GLDN, TPI1, IFT140, DNAJC13, LYRM9, GRB10, PRUNE2, PTBP1, USP2, CLMB, MAN2A2, MMP15, CHCHD6, ZNF37A, PDE8A, OSBPL6, SLC5A3, PTPRZ1, GFRA1, BCAT2, ZNF229, COLEC12, PTN, PLCXD3, GOT1, SLCO1A2, CDH22, SEL1L3, SIRT2, CEP85L, JAKMIP3, SEPTIN8, LAMA4, BIN1, ERMN, CRHBP, PEX11B, PDE1C, HTRA1, MNS1, VCL, MARCHF4, S100A6, ENAH, FGF2, PLD1, MACROH2A2, DNAAF11, TMEM200C, APLP1, HBEGF, LRRN3, SOX18, GREB1, DNAJC12, MAML2, SOX6, FZD1, SLC32A1, CXCL12, FZD2, CFAP144, FAM107B, SOX5, SETBP1, KBTBD11, AFMID, SLC31A2, ZNF337, FBXO2, IGFBP5, TCF4, EVI2A, WDR25, SLC6A6, NFIA, NREP, NPNT, PYGO1, SPOCK3, IL17RA, THSD7A, PCSK6, LHPP, PTGFRN, RP2, COL5A2, WFIKKN2, ARL6IP4, COL9A1, E2F3, ZFC3H1, GBA1, ROBO1, FAM124A, LDB3, BTBD17, PARD3B, RAPGEF5, TMEM117, LACC1, TMEM67, ALPL, MYRF, LUZP2, DNM3, FRMD4A, TSPAN4, FAM219A, CNDP1, SIRPA, MFHAS1, TGFBR3L, VMA22, NUP160, TKT, HSP90AA1, CFL2, ATG3, RFX3, GNG12, CAMKK1, SVOP, PTAR1, APC, KDM4B, CYYR1, RFX1, COL6A1, TMEM144, PTPRG, CRIP1, S100A1, STMN2, TAC1, SNRPN, GUCY1A2, EMC3, RASL10B, PEX16, KIF26B, FSD1, AP3B2, SRGAP1, OTULIN, ASPDH, TRIO, GCLC, SDC4, LAMB1, ZNF493, SLC14A1, TGFB1I1, NR2F1, VASH1, POLR2J3, CGREF1, NINL, LRATD2, EGFR, GSTO1, GJB1, KIAA0930, AHCYL2, PNMA8B, CDHR1, KANK2, ST18, SPRN, SLC25A48, ARHGEF37, TCEAL7, B4GAT1, TFPT, SLCO3A1, BRINP3, SETD2, LIMCH1, CACNG4, LRRC8B, MMP16, SALL3, RRAGB, MID1IP1, ERCC3, SCN1B, DIPK1A, B3GAT2, TMEM132E, CEP170B, MOG, MARVELD1, TPRN, VEGFA, LRRC3B, ABR, DNAAF4, PIK3CA, RAB40B, ZNHIT3, IGDCC4, ATP10B, LRFN4, TPM2, IGFBP2, DMTN, ELP4, NDRG1, RAP2A, TMEM176B, DAB1, TRIM24, CDH19, NTS, ECE2, GPR37, TCFL5, SBK1, LEF1, CBX7, RASSF2, KCNAB2, RAB31, ABCA8, YBX1, CBR1, ATP6V1E1, GSN, TF, AKR1C3, NFIB, ENPP4, NLGN4X, JKAMP, FGF1, DOK4, LATS2, CLIP4, RGN, RNH1, PDZRN3, PTPRJ, LRP2, MRPL20, MICAL2, CASP3, PLPPR2, SIK3, PRELP, FIS1, TOP1, RSPO3, TMOD3, PACSIN1, ADAMTS9, ENO1, BCL9L, METRNL, WBP2, PEX5L, PDLIM3, SORT1, PRKCD, SLC7A14, FOXP4, MYEF2, GOLM1, HABP4, SLC24A2, MAL, HSPA2, HES4, PLLP, ETV1, GNB4, MTMR10, CERCAM, MSX1, DNAH17, PRCD, RPS2, CMTM5, FTL, SNCG, ARHGAP42, JCAD, PLP1, FAAP100, THBS2, DAB2, SMPD1, ADGRL4, DTNBP1, GRHPR, KLK6, NECAB1, SERPINH1, FZD3, SOX12, GDF10, PXK, PEG10, WDR19, CAV1, HSPA1A, EMC2, MCU, PLS3, PFKP, USH1C, APOC2, CNTNAP4, PTPRE, OMG, GPRC5B, CEP170, DPYSL2, CKS2, PAK1, PRKG1, TTC28, KAT6B, WNT7B, HIP1R, PSRC1, VCAM1, NHSL1, SATB1, JADE2, LPCAT1, TFRC, TRIM59, IL17RD, CARNS1, ASS1, AGFG2, MARCKS, HAPLN2, QSER1, KCND2, RALGPS2, ARL15, PIR, PDXP, PLEKHH1, CCDC146, MDK, ABCA2, CEP126, NTSR2, BOK, STK38, ADCK5, LYN, CD151, USP54, ZBTB37, KIAA0513, CLCN4, TMEM108, PLPP4, FOXF1, TYMS, CPEB1, HSPA1B, SDHAF2, ANKRD12, HDAC11, CERS2, TET1, THBS4, QDPR, RTN4, ATP1A1, RBP7, TMEM17, SAMD14, STIM2, FAM111A, WDR35, NUCB2, DYRK2, HPCA, PPP1R3C, NAPB, RHOU, SLC6A15, SUN2, PTPDC1, BCHE, XPR1, HHATL, CA12, LPIN1, PDGFRA, DBT, BMERB1, DUSP5, S1PR5, PCOLCE, MORN5, FA2H, SYT17, BRWD3, DNAJB1, ODC1, PCGF2, LAMP5, HAUS1, CX3CR1, LIN7B, INTS6, PAMR1, ARL2, TIPE3, SERPINI1, SEMA3E, SLC25A26, PEBP4, H2AC25, PLEKHG1, ZNF226, MBP, DUSP3, RGS17, SFRP4, MMD2, CNTNAP1, IGIP, DCX, PPL, RNASE1, MAP6D1, ACSL1, CELSR2, ZNF462, XPO1, ARL5B, LIMA1, GPR17, MSI1, CABP1, BID, ANKRD40, PIP4K2A, ENPP5, DYSF, COL26A1, FOLH1, CSPG5, DCAF7, KANSL1, ASIC4, MAGEE1, MAZ, NID1, CABP7, MAP7, KCNJ16, IGFBP3, SMIM10, PON2, PMS1, CDH13, RCAN2, BEX4, PTGDS, HAPSTR1, MEX3C, VXN, PTP4A2, MTFP1, TENM1, NKIRAS2, PCMT1, MT1G, SEMA3B, PGF, FYN, STRBP, TMEM273, SEC14L5, KLHDC8A, ADGRV1, TYRO3, MYLIP, TSPAN18, HEATR1, STK17A, VPS37B, SBF2, RASGRF2, LHX2, FBLN2, CFAP95, NCDN, CYB5D2, HDIP1, SLC16A1, FOXJ1, FOXG1, ZBTB21, CLCA4, MAPK3, DCC, KDR, APP, HAPLN1, LASP1NB, COL20A1, CAMK2N1, GABARAPL1, HSPD1, CAMK4, SOX11, BHLHE41, MDFI, FIGN, PROM1, CTSH, DBNDD2, KCNC1, NCKAP5, NCKIPSD, SPPL2A, TMEM163, CSNK1G3, GNA14, ENDOD1, PLEKHG3, MCL1, TFE3, ROGDI, NIPA1, TSPAN12, KCNK1, BEST1, SNCAIP, CISD3, LCORL, PURG, TAGLN3, TPPP, RNF150, FN3KRP, PIEZO2, INTS13, LANCL1, PLAAT3, SVIP, CTBP2, ARL4A, OPTN, CSRP1, SOX2, BSN, ABHD3, PPP2R3B, ENO2, CACNG3, LTBP1, ELN, PROS1, RACK1, CCDC28B, CNPY4, MPZL1, KLHL25, MGST1, TCTN2, PMP22, SMCHD1, RGS16, CIRBP, TTC38, CPLX1

Column: NIHMS2060939-supplement-5.xlsx-S5a_Infant_vs_Non-Infant-BayesSpace_cluster_2_Molecular_Layer
Genes (829): NCAN, H1-2, NELL1, NECTIN2, NASP, AFDN, PEA15, PDE8B, CPNE2, NTSR2, CNKSR2, IGDCC4, NCALD, CAPNS1, POFUT1, PPP1R1A, STARD13, FGFRL1, SLC13A5, SH3GLB1, KIF21B, TAC1, RND1, RGS8, SORT1, APOC2, CCM2, RAB3B, LNP1, PITPNM3, CNTNAP4, NPAS3, RAP2A, CARTPT, PDXP, KIF26B, RTL8C, STEAP3, AARS1, ASPHD2, INPP4A, TFPT, ATP6V1C1, ABR, CD74, CECR2, TRAF4, MAP2K1, RASGEF1B, UBL7, ZIC5, QDPR, VXN, SLC25A26, PDE4D, EXOG, FAM114A1, IGFBP2, CELF5, NNMT, SMARCC1, KDR, TSPAN6, PTPN12, WDR86, SLC12A5, NFIA, LRFN3, CEP89, PCSK5, TMEM229B, DKK3, STK17A, GAD1, DACH2, PNPLA7, NLGN3, KLF7, BCL6, PWWP3B, CDH22, NREP, PMM1, COL6A1, CARD8, NADK2, SLC16A1, SH2D5, GNG12, TMCC3, EPHB6, FBXO32, ARNT2, PPL, SEMA3E, FBXL15, CTXN1, PDE10A, KCND3, TJP2, EMC3, PPIC, NCKIPSD, SMIM43, H2BC21, NFS1, KNDC1, COL5A2, CARMIL3, KIF3C, CAPS, TNFRSF19, SPRED1, CAT, SKP1, KLF2, PNMA8A, SH3RF3, SH3BGRL2, ZNF641, AFAP1, S100A13, RPS2, MT1G, RAF1, SPINDOC, STXBP6, LYPD1, CFL2, CASP3, APC, MAPK3, MICAL2, JADE2, NSF, SLC48A1, ATP6V1H, GBE1, ATP6V1E1, DUSP6, ACIN1, BAZ2A, NAA16, VEGFA, ABHD3, ZNF286A, MEX3C, ASAP2, PREPL, SLC44A5, CHST7, AHCYL1, GSKIP, ENDOD1, PSAP, PLAAT3, NID1, STXBP1, SPX, GNG3, CHRNA4, CFLAR, CCDC92, WNT7B, SETBP1, ZNF714, SYT1, MAOB, ELOVL2, AMBRA1, PLEKHB1, CDH24, OSBPL5, MYO16, VAT1L, SREK1IP1, CCDC167, UACA, SRGN, MAP6D1, ZNF346, SNN, EFR3A, PI4KA, ALDH7A1, TNRC6C, CSAD, PGP, MTA1, POP7, GALNT13, SPPL2A, RBM4B, IGSF1, FBN1, PRKCZ, CD82, PDLIM3, BCL11B, CSNK1E, CDK6, GNAI3, HYCC1, MFSD6, CYFIP2, INKA2, CCDC28B, GSTO1, ANKRD36C, TOLLIP, FBLN2, NDUFB8, DBI, COL4A1, TYRO3, ERMN, PHF21A, KCNC2, RALGAPA2, ZNF711, CNDP1, FNDC5, GPATCH2L, PNMA8C, KMT5B, EEPD1, TNNT1, LUZP2, GSG1L, MYLK, STK32C, CACFD1, XPR1, CPNE8, CBX3, HSPD1, PTPRN2, EPDR1, ADARB2, DMTN, CACNG3, TMEM144, KIAA0930, HHATL, THBS4, DNAH9, GDPD2, PLPPR1, BEST1, SOX12, CHN1, CEP126, BMERB1, MN1, FAM149A, IGDCC3, ACTR6, FABP5, DENND2A, APOL2, SKAP2, KLHL25, OSER1, RELN, SOX4, ANXA7, NDRG1, PTN, TOB2, LARP6, TKT, SNAP25, VASH1, GPR17, TUBA1C, HPCA, INSIG2, EVI2A, TRIB2, PADI2, SRGAP2, FAM43A, KCNIP4, FN1, HMOX2, MYBBP1A, H2AC6, CCDC80, STEAP2, ACVR2A, IRF2BP2, MMP24, S100A6, SPATA6, STOM, HES4, ROBO1, ZNF793, SH3GL2, GNB4, CLIC1, SLC25A48, EPHB2, PAX6, MAN2A2, PITHD1, SPRY2, FKBP5, DIS3L2, TUBB6, FAM234B, INHBB, SEL1L3, DYNC2H1, CSPG5, HTATIP2, CNTN2, RASAL1, COL9A1, RASGRF2, TLE3, ASAP1, NECAB3, ME3, MREG, SLC7A14, SMURF2, HS3ST4, DNMT3A, HABP4, UBE2QL1, AGFG2, PTPRJ, LAMP5, KLF4, SCN1B, NCDN, DLG5, PLPPR2, FOXO6, PIK3CB, MKNK2, PLA2G5, ZNF528, CEBPA, KLHDC8A, SOWAHA, VMP1, ANGPT1, ZSCAN31, OXSR1, ZNF236, WNT5A, NDFIP2, TIMM17B, PLCG1, ZIC2, EPB41L3, TRAP1, CIRBP, PHACTR4, PCBD1, ATP6V1B2, HMGN1, ENO2, CAMK1D, TM2D3, ANKRD6, PLEKHG1, KCNAB2, P2RY1, PGCKA1, COMMD2, CYSTM1, PDLIM5, BLOC1S2, ANKRD52, MAST3, SAMD14, TSPAN4, NXPH3, HIGD1A, NRXN3, ATL1, LZTR1, SMAD6, NEUROD2, NHSL1, ELAVL3, LCORL, MCU, PRR13, SEMA6A, SMC4, PLEKHA1, FHL1, ST3GAL1, PSD3, ATP1A1, ALKBH2, TRIO, TSPAN18, GLS, HNRNPF, EMX2, UBTD2, TCEAL7, NR2F1, ABLIM3, SYN2, SPRY1, RAB34, SLCO1C1, DCAF7, ZNF365, SELENON, PODXL, NUPR1, SMCHD1, CEP85L, CTTNBP2, CA10, WBP2, HSPA1A, NFKBIE, BRD4, DIO2, KDM7A, B4GAT1, LASP1NB, NIPAL3, CHD3, PFKFB2, MARCHF4, SOX9, ITM2A, ZNF337, TCF3, DACH1, ERO1A, PLPPR3, PCDH8, PTPRE, MLXIPL, GFAP, GDPD5, ASIC2, CHCHD7, C1orf216, FZD1, HSPB8, EMC2, CCDC117, SLC14A1, KLF15, CBX7, ARL2, HEG1, IL33, GPRC5B, ARHGAP33, LCOR, MRO, STMN2, KDM4B, FBXL19, ZNF483, DCX, NCEH1, GNG10, ST6GAL2, RCAN2, BEX1, GALNT18, MTURN, SNRPN, MARCKSL1, MXRA7, C1orf115, HPRT1, FSD1, CCDC14, KLF6, THRB, SEPTIN4, SDC4, SALL3, ISCU, CHML, SUN2, ZNF644, KCNN3, SEPTIN10, EDIL3, PTPRG, DDX24, SHC2, PDPN, ATP10D, MRTFB, BHLHE41, ZBTB10, SGCD, PCSK2, BAG4, TMOD3, ECE2, HAPLN1, CLIP4, MINK1, PLP1, KBTBD11, ULK1, MAL, MAZ, SOX1, MPZL1, SELENOM, NECTIN3, SIAH2, POU3F3, S100B, DSEL, COL11A1, ATP2B4, COMMD3, GPR155, G3BP2, PDIA4, TMEM176B, SCAF4, LTBP1, RUNX1T1, TTC28, VILL, OPTN, ZNF462, TENM4, TPRG1L, BBS9, MPP1, MVB12A, NACAD, S100A1, EPC1, ZCCHC3, ZNF532, AKR1C3, ATRNL1, BEX4, FCHSD2, DYRK2, ELN, SLC35F5, ANO3, RFX3, ENOX1, SH3GL1, ALDH2, FZD8, RSPO3, COPS4, GAREM2, IGFBP6, C17orf58, EMCN, DHTKD1, KLK6, NPNT, ATF7IP, TSR2, SLC24A2, NAP1L2, PABIR2, EFEMP1, SERPINH1, NCOA3, TPPP3, FN3KRP, IGFBP4, NPTN, RBMS2, VPS37B, TUBA8, DUSP12, NKAIN1, MEST, RRAS2, HES5, YBX1, APMAP, RPA3, GRIA4, LANCL1, FAM193B, PON2, FHOD3, FAM241A, POLR2J3, MDK, MTCH1, CSDC2, SOX6, PTGFRN, MFGE8, LRRC3B, FRMD4B, ATP6V1F, SLC38A7, RTN3, MEAF6, COBL, VSNL1, AK5, CA12, KLK7, CXADR, CREBBP, TMEM35A, PACSIN1, TUBA4A, ANO8, MEX3B, LYN, ARL1, MMP2, DOC2A, PIP4K2A, NRP1, EML4, ARHGAP42, ST8SIA1, HBEGF, GLE1, DLL1, PIK3IP1, SNCG, NLK, SLC35F3, NGEF, CX3CR1, CCNDBP1, POSTN, SEMA3B, DCAF5, TKFC, ENO1, RAB40B, KCNIP3, ZBTB16, ATAD2B, NTF3, CCDC146, CALM2, ADORA2B, FAAP20, ME1, CA11, NOG, PTGDS, SPRN, DBX2, VAMP1, SVIP, PSRC1, SEMA6D, COL20A1, EMID1, YES1, NPAS1, IL1RAP, PLCE1, B3GALT2, PPP1R14A, CRYZL1, ADRA1B, PPP1R7, TBC1D22B, FSTL1, CBLB, BMAL1, DAB2, PLEKHA2, R3HDM1, DUSP22, CABLES1, EPHB3, IFT81, RAB31, NCKAP5, MSX1, CORO2B, NES, ENAH, PCBP3, FBXO2, FGFR1, ATP11C, CREG2, SERP2, LHX2, OPALIN, NCS1, RIMKLB, SLAIN2, IDH1, DAB1, SDK1, LYRM9, XKR4, RGN, NEDD9, CCK, BHLHE22, ARHGAP31, DPYSL5, LAMC1, PRKAR1A, NAPB, CAMK2N1, GABARAPL1, SOX2, DPYSL2, RGS16, POU2F1, TLE2, TXNDC9, ALDOC, AP1S2, CAMKK1, DIPK2A, RACK1, PEX5L, ARL6IP5, CDH18, VWA5A, UBE2E2, TMX4, HSPA12A, MTFP1, TGFBR3L, MCF2L, GSN, PAXBP1, WHRN, CAPN3, TCF12, GPR137C, SMC3, INPPL1, MBP, KCNK1, BTBD17, SERINC5, MAGEE1, RBM6, CDH5, CSRP2, HSP90AA1, AASS, DIRAS2, SBF2, NKD1, KIFC3, GRIK5, PJA2, PEX11B, TPD52, LIMA1, NR4A1, SAMHD1, GUCY1A2, JPH3, PCMT1, IRAG2, DOCK5, UBALD2, DCC, MTHFD1, ANLN, ARHGEF26, TNC, FTL, FOLH1, SOX11, SPRYD3, PTPRD, MGST1, PRKG1, HSPA1B, TRMT112, FNBP1L, METRNL, SLC60A1, PTH2R, SRGAP1, ACVR1C, SUPT20H, ENPP5, REV3L, EPB41L4B, RHBDD2, PEG3, TMEM242, MYH7, TMEM176A, CNDP2, TOGARAM2, CDH4, ESYT3, ZNF521, YWHAH, CDHR1, KCNC4, NTS, ARSB, ALPK1, TMEM200A, IKZF2, DBNDD2, PTPN9, TF, TCF4, CARHSP1, BRINP3, KANSL1, DHX40, COL1A2, RCBTB2
